Paper: PMC9118112
Source: Rummagene, which extracts columns of genes from supplementary tables. Genes are given as human symbols even where the study used another organism, and not in the table's order.

Column: mmc2.xlsx-Table_S4-Unnamed_10
Caption: Data S1. Tables S2, S4, and S5
Genes (67): ACVR2A, AKT1, AMER1, APC, ARHGAP5, ARHGEF10, ARID1A, ATM, AXIN2, BAX, BAZ1A, BCL9L, BRAF, CASP8, CDC27, CTNNB1, DMD, EDNRB, ELF3, EP300, ERBB2, ERBB3, FAT3, FBLN2, FBXW7, GPC6, GRIK3, GRIN2A, HLA-B, KRAS, LEPROTL1, MAP2K4, MAP7, MCF2, MLH1, MSH6, MYO1B, NBEA, NRAS, PCDH9, PCDHA3, PIK3CA, PIK3R1, POLE, PRDM2, PRPF40B, PTPRK, PTPRT, QKI, RAD17, RBM10, RIMS1, ROBO2, RSPO3, SALL4, SFRP4, SLC9A9, SMAD4, SRC, TCF7L2, TP53, TTN, UBR5, USP44, ZC3H13, ZNF14, ZNRF3
